Paper: PMC4479500
Source: Rummagene, which extracts columns of genes from supplementary tables. Genes are given as human symbols even where the study used another organism, and not in the table's order.

Column: pone.0122146.s009.xlsx-EC_mNSvstype_I_TE-HYPER-TE-gene_symbol
Caption: 1 and S2 Table and grouped into DMRs (Fig 4, S4 Fig, Table 1, **S3 Table**)  (DMRs between tumor groups).List of DMRs for each pair of GCT subtypes. (Recurrent tumor DMRs) Gene symbols that occurred in more than one DMR; either irrespective of DMR subset (n.total.occurences) or in multiple independent DMR subsets (n.dmr.lists) (Overlap tumor and CL DMRs) Gene symbols involved in DMRs identified between both the tumor groups and the cell lines. The second column indicates in which tumor comparisons the gene symbol was involved in a DMR.(XLSX)  Click here for additional data file
Genes (71): ACOT9, AEBP2, AIFM1, ALG13, AMMECR1, ARAF, BCORL1, BEX4, C1GALT1C1, CASK, CDKL5, CLCN5, COX7B, DKC1, DOCK11, EMD, FAM120C, FAM199X, FOXO4, FOXP4, FTSJ1, GAB3, GK, GRIPAP1, HDAC6, HMGB3, HPRT1, IGBP1, KRABD4, MAGT1, MAP3K15, MCTS1, MECP2, MSL3, MSX1, MTM1, MTMR1, NHSL2, NKAP, NKRF, NUDT10, PDHA1, PDZD4, PGK1, PGRMC1, PHF8, PHKA2, PIGA, PRDX4, PRPS2, RADX, REPS2, RPL39, SCAND3, SLC9A6, TAB3, TBC1D25, TCEANC, TFE3, TMEM164, TMEM185A, TRABD2B, TSC22D3, TSR2, UBA1, UBE2A, UPF3B, WDR45, YIPF6, ZMYM3, ZNF81

Column: pone.0122146.s009.xlsx-SE_DGvsSS-HYPER-SS-gene_symbol
Genes (18): ACSL5, BATF, BEST3, CTSE, FMN1, GMFG, HLA-DPA1, ICAM2, MOG, PLCB2, RAC2, ROBO4, SERPINE1, SP100, TMEM132C, WDFY4, XAF1, ZC3H12D

Column: pone.0122146.s009.xlsx-recurrent_DMRs_tumors-gene_symbol
Genes (108): AGAP2, AGAP3, ALOX12, ANXA2R, APCDD1L, ASCL2, ATF6B, ATP11A, BLCAP, BSCL2, C1orf94, C2, CACNB2, CDHR5, CLIC1, COL1A1, CTBP1, DDAH2, DIO3, DUOXA1, EIF2B5, ELN, FAAP20, FFAR4, GDNF, GPSM3, HAGH, HAUS7, HLA-DPA1, HLA-DPB1, HMX2, HOXB3, HOXB6, IGFALS, INPP5A, KCNQ1, KLHDC4, LHX9, LINGO3, LPCAT1, MCF2L, MDC1, MOV10L1, MSH5, MSX1, NAE1, NAT14, NCOR2, NDUFA13, NELFA, NFATC1, NHSL1, NKX2-5, NKX2-6, NKX6-2, NOTCH4, NR4A2, NUMA1, ONECUT1, OTOS, OTUD5, PAX1, PDE6B, PDX1, PDZD4, PIM2, PLAT, PLCB2, PLEKHG5, PPT2, PRDM16, PRKAR1B, PRRT1, PTF1A, PTPRN2, RAI1, RASA3, RBM27, REM1, RHBDL1, SBNO2, SIM1, SIM2, SKI, SLC1A6, SLC6A5, SLC9A3, SMAD3, SPON2, SPSB3, SSC5D, SSTR5, SYNGAP1, TLX3, TNXB, TTLL10, TUBB, UBA1, UXT, VWA1, VWA7, WT1, XAF1, YJEFN3, ZBTB12, ZBTB7A, ZC3H12D, ZNF628

Column: pone.0122146.s009.xlsx-overlap_tumor_and_CL_DMRs-Gene_Symbol
Genes (549): A1BG, ABCB8, ACSF2, ACSL5, ACTA1, ACTA2, ADCYAP1, ADGRA1, ADPRHL1, AHRR, AKAP12, ALDH3A1, ALG3, ALOX12, ANAPC11, ANK2, ANKMY1, ANXA2R, APCDD1L, ARID5B, ASAP3, ASB3, ASCL2, ASIC2, ASIC3, ASPDH, ATF6B, ATP11A, ATP6V0E2, B3GALNT1, BAIAP2, BAIAP2L2, BARHL2, BCL7C, BGN, BLCAP, BMX, BNIP3, BRCC3, BRD2, BRD9, BRF1, BSCL2, BTBD18, BTBD2, BTBD6, BTNL2, C10orf71, C1RL, C1orf94, C2, C6orf47, CA10, CA7, CACNA1C, CACNB2, CACNG1, CACNG8, CALCA, CALCB, CALHM1, CALHM2, CAPN1, CARD14, CARTPT, CCDC169, CCDC169-SOHLH2, CCDC185, CCDC50, CCDC80, CCK, CCN1, CFAP100, CFAP44, CFB, CHAD, CHAT, CHRM2, CILP2, CIMIP2C, CKLF, CKLF-CMTM1, CLCN5, CLDN11, CLIC1, CMC4, CMTM1, CMYA5, CNPY1, COL11A2, COL18A1, COL1A1, COL7A1, COLEC11, COMMD10, COPZ2, CPEB3, CSNK1E, CSPG4, CTBP1, CTNND1, CUTA, CYP2J2, CYTL1, DAXX, DCC, DDAH1, DDX56, DENND1C, DENND2B, DIP2C, DIPK1C, DKC1, DNAJC6, DNALI1, DNASE1L1, DPP6, DPYS, DRD5, DSCAM, DUOX1, DUOX2, DUOXA1, DUOXA2, DUSP28, DXO, DYSF, ECE2, ECEL1, ECRG4, EDN3, EHBP1L1, EHMT2, EIF2B5, ELANE, EN2, ENO2, EPHA10, ESPN, EXOC7, F10, F7, FAAP20, FAM180A, FAM20B, FAM3A, FAM3B, FASTK, FBRSL1, FBXL13, FBXO39, FCHO1, FGF12, FGR, FIBIN, FILIP1, FKBPL, FLI1, FLRT1, FOXI2, FOXK2, FOXP2, FOXP4, FSCN2, FTSJ1, FUT4, G0S2, G6PD, GAB3, GABRA1, GABRA5, GABRB3, GABRG2, GAL3ST3, GALNT9, GALR2, GCM2, GDNF, GFY, GHDC, GLRA1, GNAS, GNG3, GNMT, GPANK1, GPR12, GPR75, GPR75-ASB3, GRAMD1B, GRB10, GRIA4, GRIPAP1, GRM1, GRM6, GUCY2D, H1-1, H2AC13, H2BC13, H3C1, H3C10, H3C8, H4C1, H4C3, HAUS7, HBM, HCN4, HCRT, HES3, HFE, HIC1, HIVEP3, HLA-DPA1, HLA-DPB1, HORMAD2, HOXA3, HOXA5, HOXA6, HOXB3, HOXB6, HOXB7, HS3ST3B1, HSD17B10, HTATSF1, HTR1A, ICAM2, IDH3G, IFITM10, IFT140, IGF1R, IGSF22, IKBKG, INF2, INHBB, INPP5K, IQSEC1, IRAG1, IRF5, ITPRIPL2, KCNAB3, KCNE4, KCNK7, KCNQ1, KDM2B, KDM6B, KIAA0930, KIAA1210, KIF25, KIF7, KRABD4, KREMEN2, KRT72, KRT86, LBX1, LBX2, LDHD, LDLRAD4, LHX9, LKAAEAR1, LMF1, LMO3, LMTK1, LRRC14B, LRRC17, LRRC23, LRRC3B, LRRC61, LRRN4CL, LTBP3, LY6D, LYNX1, MACROD1, MADCAM1, MAGT1, MATN4, MCF2L, MECP2, MEST, MFSD2B, MGST1, MIB2, MOK, MOV10L1, MPIG6B, MPRIP, MPV17, MRGPRF, MRPL18, MSH5, MSLN, MTCP1, MTMR1, MTNR1A, MUC6, MYO1C, MYOD1, MYT1, NAA38, NAE1, NAPRT, NCOR2, NDUFA1, NDUFB8, NEURL3, NEUROD2, NFIC, NFIX, NHSL1, NKX2-1, NKX2-5, NKX2-6, NKX6-2, NKX6-3, NLGN2, NMD3, NNAT, NOTCH4, NOX4, NPB, NPY4R, NR1H3, NR2F2, NRXN2, NT5C1A, NUMA1, OGT, OLIG2, ONECUT1, OPRL1, OTOP2, OTUB1, OTUD5, P4HA2, PAK6, PANK4, PAQR4, PAQR9, PAX1, PAX3, PCDH8, PCDHB3, PCSK2, PCYT1B, PCYT2, PDE6B, PDLIM4, PDX1, PENK, PEX10, PEX26, PHF1, PHYHIP, PIK3R1, PIM2, PIR, PIWIL1, PIWIL2, PIWIL4, PKMYT1, PKP1, PLCL2, PLD6, PLEC, PLEKHG4B, PLEKHG5, PLPP2, PLXDC1, PNKP, PNPO, PON1, PON3, POU4F3, POU5F1, PPP1R11, PPT2, PQBP1, PRAME, PRDM16, PRLHR, PROSER2, PRPS2, PRR15, PRRT1, PRSS22, PSMB9, PTF1A, PTH2, PTH2R, PTPRN2, RAB19, RAC2, RAET1L, RASA3, RASGEF1C, RASL10A, RASSF1, RBM27, RBPJL, REM1, RIN2, RNF113A, RNF39, ROBO1, RPL10, RPS6KA4, RPUSD1, S100A5, S100A6, SAMD11, SAPCD1, SBNO2, SCAND3, SCIN, SEC14L1, SEC31B, SERPINE1, SERPING1, SF3B2, SFRP1, SHANK1, SHANK2, SHISA4, SIAH3, SIGLEC12, SIM1, SIM2, SIX3, SKIC2, SLC10A3, SLC12A4, SLC16A11, SLC16A13, SLC16A8, SLC18A3, SLC23A1, SLC2A9, SLC35A2, SLC35C1, SLC37A3, SLC38A4, SLC44A4, SLC67A1, SLC6A1, SLC6A4, SLC9A3, SLCO4A1, SLFN12L, SLFN13, SMIM24, SOHLH2, SORBS2, SOX2, SOX30, SPDEF, SPIB, SPICE1, SPIDR, SPOCK2, SPON2, SPRED3, SSR4, STAMBPL1, STOX2, SYCP2L, SYNE1, SYNGAP1, SYT3, TAP1, TAPBP, TBC1D16, TBC1D25, TBX1, TBX15, TBX18, TEF, TFAP2B, THBS2, TIMM17B, TLX1, TLX3, TMCC1, TMEM132C, TMEM176A, TMEM176B, TMEM185A, TMEM190, TMEM200C, TMEM45B, TMEM86A, TMEM88, TMUB1, TNFRSF11A, TNK1, TNRC6C, TNXB, TP73, TRAPPC1, TRAPPC12, TREX2, TRIM15, TRIM2, TRIM26, TRIM29, TRIM54, TRPM5, TSC22D3, TSC22D4, TSPAN7, TSSC4, TSTD1, TUBA8, TUBB, UCN, UCN3, USF1, USH1G, UTS2B, UXT, VARS1, VENTX, VGLL2, VILL, VOPP1, VSTM5, VSX1, VWA2, VWA5B2, VWA7, WBP1L, WDR45, WDR46, WFDC2, WHR1, WRAP73, WT1, XAF1, YIPF6, YJEFN3, ZACN, ZBTB22, ZDHHC11, ZMYND10, ZNF449, ZNF497, ZNF511, ZNF674, ZNF75D, ZNF777, ZNF81, ZNF875
